Paper: PMC5581215
Source: Rummagene, which extracts columns of genes from supplementary tables. Genes are given as human symbols even where the study used another organism, and not in the table's order.

Column: v1.xml-Table_1-Locus
Genes (5): TRPC6, MAF, RAB22A, LDB2, BRINP1

Column: v1.xml-Table_3-Unnamed_0
Genes (7): ABCB1, UGT1A6, SLC28A3, RARG, NCF4, RAC2, CBR3
